Paper: PMC13672106 (part 4 of 4)
Gene lists read by software from the paper's tables and supplementary files (Rummagene). Names were converted to human gene symbols, whatever the organism studied; row order is not kept.

Column: 41594_2026_1876_MOESM21_ESM.xlsx-SD_Ext_Data_Figure_8_b-MitoCarta_3_0
Genes (1133): TXN2, UQCC2, ALDH1L2, ASPNAT, FXN, GUF1, MAVS, MPC2, MICU1, VDAC2, MT-ND1, ETFBKMT, PRDX5, RMDN1, NDUFA12, MRPL33, TRUB2, SFXN5, NME4, ABCB10, MRPL50, POLDIP2, CYP27A1, NAGS, FBXL4, NSUN2, SLC25A11, NDUFV3, LYRM1, TIMM44, COX19, DUS2, SLC25A23, HCCS, ME2, NDUFS5, OXCT2, SOD2, COQ9, ATPSCKMT, AKR1B10, IDH2, MRPS35, CRLS1, ENDOG, MTERF2, ECHDC1, PARL, SFXN1, FASTKD4, CASP8, ECI2, GRSF1, C6orf136, PRELID2, AIFM1, AARS2, MFF, MGST1, HTATIP2, ATP5F1E, ABCB7, SLC25A52, AGMAT, AMT, MRPS22, NDUFS4, ALDH5A1, PPA2, SLC25A39, PDP2, ETFRF1, SLC25A47, TRIAP1, FABP1, COX6B2, GLRX5, MTARC1, CKMT1A, GLUD2, DNAJC28, MTRF1L, PTRH1, MRPL52, SLC25A1, NDUFB8, MRPL11, COA7, ATP5MC1, MARCHF5, ETFDH, MAIP1, MRPL43, HPDL, MIMS2, THG1L, TMEM126A, OPA3, NRDC, TIMM50, TIMM8A, SUCLA2, MCCC2, BDH1, MPV17L2, ACSL6, TMEM186, MRPS10, IVD, SLC25A22, POLQ, GATC, HARS2, ACOT9, OGG1, ATP5IF1, MRPL17, MLYCD, COA1, COA4, MTFR1, LARS2, OCIAD2, SLC25A37, ATAD3B, MRPL57, ECHDC3, PXMP2, FASTKD1, MRPL37, MRPS18C, AKAP10, DHTKD1, SLC25A35, ACSL1, PET117, CMC2, BCS1L, MT-ND2, ALDH1B1, NOCT, CYB5R3, COX20, AUH, STYXL1, ACSM2A, NUDT9, ATP5MC2, SFXN2, FDXR, CCDC90B, GUK1, ARMCX2, DUT, PAICS, MFN2, ATP5F1B, EXD2, AKR7A2, TOMM6, TIMM10B, SLC25A46, RDH13, COA3, TIMM13, PNPT1, SDSL, AADAT, MPV17, MCU, PISD, ACSF3, DNAJC30, PDK1, SLC25A29, SLC8B1, FDPS, NDUFB2, FIS1, POLRMT, OXSM, ABCD2, UQCRH, ACSS3, DHODH, GLRX2, SSBP1, ALKBH1, MTFR1L, QDPR, ARL2, CYP24A1, FTH1, ALKBH7, EXOG, METTL17, AIFM3, HEMK1, ATPAF2, DCAKD, NUDT6, IDE, AASS, MT-CO2, KYAT3, UQCC4, PHB2, BCL2, CA5B, PTRH2, TXNRD1, PLSCR3, COMTD1, COX7B2, PIGBOS1, FUNDC1, COX6A1, NFU1, TMEM65, NARS2, CASP9, UQCRFS1, SIRT4, ACSM5, PARS2, TMEM143, ALDH9A1, MRPS24, TFAM, IDH3G, COX6C, SERAC1, MRPL32, NIPSNAP1, ADCY10, ATP5MJ, SLC25A13, ACO2, TIMM8B, ACAT1, ECHS1, PRORP, CROT, METTL15, FPGS, UCP3, PDSS2, SLC25A4, NDUFS3, MRPS11, PDK4, GLS, BCL2A1, FTMT, MRPL39, SLC25A21, DLD, BAK1, TOMM7, ALDH18A1, PDSS1, CYCS, CHCHD1, MTERF4, CBR3, AGPAT4, NDUFAF8, RSAD1, GSR, MTRES1, ALAS1, TIMCC, LYPLA1, BOLA3, DNAJC4, BNIP3, PPIF, MRPL35, MTFMT, NDUFB9, SDHB, MGME1, SLC25A10, MRPS33, BCO2, BCL2L13, SLC25A40, TFB2M, HAGH, TDRKH, ACAD8, CHCHD2, HSD17B10, ISCA1, METTL5, GSTK1, HTD2, BCL2L2, PCK2, ACAD10, NDUFAF2, ACSM3, TRAP1, NOA1, FAM185A, RBFA, BBC3, COX7A2, SOD1, OGDH, MT-ATP8, ATP5ME, ACOT13, LYRM7, MT-CYB, PLGRKT, HMGCL, PEX11B, MRPS27, NDUFA8, MRPL49, SLC25A6, TIMM22, CCDC127, PPOX, UQCRQ, NDUFB7, PDHX, PDK3, NBR1, TUFM, MYG1, TRMT10C, FECH, FASTK, LYRM2, MRPL16, COA5, DHRS4, HADH, MRPS18B, DELE1, AGXT2, MTCH2, KGD4, MRPL23, FLAD1, COA6, MRPS25, MT-ND5, PINK1, MTO1, ACADM, CAT, SMDT1, NTHL1, MRPL41, DGUOK, FASTKD3, CRY1, FKBP8, CHCHD3, SDHA, TFB1M, MCCD1, C1QBP, BAX, COX16, TEFM, REXO2, RTN4IP1, SCP2, NDUFA7, MCUR1, MMUT, MRPL48, TOMM40L, MECR, PYCR2, OSGEPL1, NIF3L1, PDHA1, HMGCS2, MRPS31, ANGEL2, NDUFA6, MRM2, DHRS1, ADHFE1, NUDT13, NDUFB11, TIMM9, SQOR, CSKMT, ACSF2, NME6, MICOS13, SLC25A53, SLC25A3, NAXE, SPATA20, DNA2, TOP1MT, AK2, NT5DC3, SMIM8, HINT1, DNAJC11, POLB, PTCD2, HIBADH, C15orf61, GTPBP3, SDHAF1, SYNJ2BP, ARMCX1, MTIF2, CKMT1B, SLC25A5, GFM2, USP30, BCL2L11, MRPS15, POLG, C2orf69, NDUFAB1, CBR4, MRPL45, HSDL1, TRNT1, PGS1, UQCC3, NUDT2, MSRA, MUTYH, HSPA9, PGAM5, PRDX4, PRDX6, HINT2, PITRM1, TWNK, BID, TRMT1, CHCHD5, NDUFB1, MIMS1, RARS2, AFG1L, OAT, MT-CO1, MRPS5, NFS1, NME3, FAM162A, NDUFS1, YARS2, CRAT, SLC25A38, COX6B1, DTYMK, GPAT2, IMMT, NDUFAF4, MRPL30, PRELID3A, HEBP1, FDX2, ATP5PD, MPV17L, ATP5MG, NIPSNAP3A, SEPTIN4, PET100, MRPS23, SUPV3L1, TSTD1, OPA1, LYRM4, TIMM17A, ETFA, SUOX, PLPBP, IDI1, PDP1, NSUN4, CYB5B, SLC25A24, COX14, GLDC, NUDT5, ATP5F1D, MIEF2, MGARP, SPTLC2, NADK2, NIT2, SUCLG2, MICU3, DMAC2, CPOX, NDUFS6, IDH3B, MIX23, COQ4, ATP5MK, PNKD, NDUFAF6, QTRT1, ECI1, L2HGDH, YBEY, CYC1, NDUFC2, DHRS7B, HSD17B8, ECH1, SDHAF2, SDR39U1, SNAP29, PABPC5, MRPL22, RHOT2, GTPBP10, KMO, PRELID3B, MRPS17, STARD7, PRKACA, FOXRED1, CPT2, DNAJC15, SLC25A51, TOMM22, ABHD11, GPT2, DIABLO, MTHFD2, TARS2, NDUFB3, MCEE, SLC25A43, NEU4, MRPL27, ACADSB, NDUFAF3, CISD1, NDUFA3, TIMM23, MRPL13, MT-ND6, QRSL1, DLST, CMC1, ADCK2, MIGA1, UQCRB, TMEM11, MTG1, CLPB, AKAP1, GLUD1, PCCA, MCRIP2, SLC25A48, MRPL4, ISCU, MSRB3, TOMM5, GATM, PRODH2, CMC4, PNPO, NT5M, COXFA4, PRODH, BOK, SLC25A14, CDK5RAP1, CHCHD6, VPS13D, ATP5PF, MSRB2, NDUFAF1, DARS2, MTERF3, CRYZ, TRMT61B, SPHK2, CA5A, HSD17B4, TXNRD2, ERAL1, PUSL1, CS, NDUFS7, MFN1, ATP5F1C, ATAD1, UQCR11, NIPSNAP3B, METTL8, BCAT2, GPX1, ARG2, MOCS1, CMPK2, CYP11B1, COQ6, TOMM40, SDHAF4, UCP1, GFER, ATP5MC3, CPS1, TOMM70, IFI27, MRPL38, THEM4, LACTB, NIT1, ECSIT, ACOT11, DNAJC19, PPM1K, ATP23, SLC25A33, RMND1, NDUFA10, COX18, RDH14, GHITM, NGRN, MRPS14, NDUFAF5, EPHX2, FMC1, DNM1L, FARS2, ABCD1, NUDT19, MTX2, MRPL54, COQ8A, PRELID1, PTGES2, MRPL51, MRPS26, SPIRE1, GLYAT, NDUFS2, COX7A2L, GPD2, MRPL2, HDHD3, SCO1, MISO1, DMGDH, MRPL34, CLPP, CPT1A, TTC19, MT-ND4, PDE2A, ALDH4A1, IBA57, HSDL2, PC, MRPL19, MTFR2, SLC25A41, TIMM29, MRPS9, TMLHE, DMAC1, MRPS16, MRPS7, RIDA, NSUN3, ALDH2, COQ10B, SND1, TIMM10, ALDH7A1, HSPE1, LIPT1, ATP5MF, METTL4, GADD45GIP1, COX4I1, ACSM4, PXMP4, ME3, TOP3A, AGXT, HIGD1A, NIPSNAP2, CKMT2, TAMM41, ACSM1, VARS2, MRRF, APOO, PTCD3, EARS2, HINT3, UCP2, PMPCB, SLC25A12, TMEM70, MCL1, MAOA, ABCD3, DDX28, MIPEP, CHCHD7, MRPL40, MRM3, ARMCX6, TMEM205, MRPL3, HIGD2A, IARS2, AMACR, CHDH, FAHD2A, TK2, PARK7, FH, COA8, ELAC2, ETHE1, CISD3, MRPL24, YME1L1, OCIAD1, PANK2, GATB, PREPL, MALSU1, MRPL18, MTHFD1L, ABCB8, PDPR, IMMP2L, LDHB, COASY, PICK1, CLPX, ISOC2, HAO2, SPHKAP, MMAB, SLC25A19, COX17, DLAT, SLC25A20, SURF1, ATPAF1, MRPL15, PRDX2, TIMM17B, ACAA1, GATD3, SELENOO, UQCC1, ATAD3A, PUS1, MRPL42, MICOS10, RPUSD3, TRMT5, BNIP3L, BCKDHA, ACAD11, SLC25A32, SDHD, MRPL28, WARS2, PRKN, SPATA19, ATP5PB, DMAC2L, MTX3, MTIF3, HIBCH, LETMD1, APEX1, BCKDHB, MRPS30, SPG7, MTX1, COX6A2, HOGA1, NMNAT3, GRPEL2, NDUFB10, NDUFC1, MTG2, MRPS6, HTRA2, PTCD1, BAD, CYP11A1, NDUFA13, MTRFR, IMMP1L, RAB5IF, NDUFA2, MRPL44, ACADL, ARMCX3, ALAS2, ALDH3A2, PNPLA8, THEM5, ABCA9, GCDH, GCAT, AGK, SUGCT, TOMM20, FASN, MYO19, LIPT2, BCL2L1, GLOD4, CYP27B1, FASTKD5, PMPCA, MRPL9, PIF1, ADCK5, ETFB, MTERF1, CASP3, COX11, MPST, PRSS35, MAOB, PRDX3, NDUFS8, SIRT5, GPAM, ACLY, ANTKMT, RFK, ROMO1, ABCB6, MT-CO3, MRM1, SARDH, DECR1, MT-ND4L, PDF, C5orf63, SLC25A16, IDH3A, MCAT, SLC25A31, HADHB, CLYBL, LETM1, HDHD5, BOLA1, MARS2, MUL1, EFHD1, ACAD9, VWA8, SLC25A42, ACOT2, TMEM177, COX4I2, TSPO, AIFM2, MRPL58, LACTB2, TOMM20L, RAB24, POLG2, TRIT1, NDUFA11, OSBPL1A, OTC, NUBPL, COX15, PDHA2, CYP11B2, SHMT2, LIG3, SAMM50, TIMMDC1, SLC25A18, RMDN3, SFXN3, MDH2, CHPT1, CEP89, SLC25A30, FUNDC2, FDX1, COQ8B, MRPL55, TMEM14C, MRPL20, NT5DC2, MIGA2, GRPEL1, VDAC3, ACP6, PDE12, MT-ATP6, NDUFA5, SLC25A34, NDUFV1, SLC25A28, DCXR, MRPL1, GLS2, MRPL47, COQ2, TRMU, ABAT, RTL10, PDHB, MRPS2, OMA1, BLOC1S1, MRPL14, GFM1, NLRX1, FHIT, MCCC1, ATP5MF-PTCD1, C8orf82, MRPS18A, SLC25A27, GSTZ1, SDHAF3, MPC1, OXA1L, GPX4, GTPBP6, MICU2, LYPLAL1, XPNPEP3, GRHPR, SLC25A26, NDUFB6, DGLUCY, PTPMT1, FKBP10, COQ10A, ECHDC2, ACCS, ACAA2, DAP3, MTHFD2L, SPRYD4, AGPAT5, MRPL12, COQ3, COX10, COX5B, PAM16, SLIRP, ACOD1, MTHFS, COQ7, DHRS2, MIEF1, LONP1, TOMM34, LIAS, SDHC, PMAIP1, CPT1C, NUDT8, SLC30A9, TCAIM, COX5A, GOT2, SLC25A44, DBI, SLC25A25, ACACA, NNT, SARS2, PCBD2, GARS1, THNSL1, ATP5F1A, NDUFV2, STOM, MPC1L, NDUFAF7, MRPL46, NDUFA1, COX7C, OXR1, ACSS1, AURKAIP1, MT-ND3, PRIMPOL, UNG, STAR, TACO1, PTGR3, PRXL2A, DNLZ, RECQL4, ACSM2B, CHCHD4, ALDH1L1, MMAA, DMPK, STX17, SPR, MRPS21, NDUFB5, CHCHD10, ADCK1, COX7A1, MTRF1, ABHD10, AHCYL1, SLC25A36, ARMC10, SFXN4, KARS1, TMEM126B, ACACB, RNASEH1, MACROD1, BCL2L10, GDAP1, MMADHC, COX8A, LDHD, METAP1D, PHB1, NLN, AK4, HSPD1, SMIM20, SCO2, COX8C, TST, ACADVL, PDK2, GOLPH3, AFG3L2, BIK, MTCH1, LAP3, DHX30, SETD9, OGDHL, MRPS28, D2HGDH, YRDC, NAXD, PLD6, TSFM, MRPL53, ACADS, MTPAP, EHHADH, MRPL21, PYCR1, LRPPRC, LDHAL6B, TRMT2B, MTARC2, CARS2, ATP5PO, ALDH6A1, DNAJA3, RPIA, COQ5, OXCT1, CCDC51, SIRT3, CPT1B, MRPS12, COX7B, PPTC7, MRPL36, PYURF, SLC25A45, PCCB, OXLD1, MRPL10, NDUFB4, HADHA, ARF5, UQCR10, RHOT1, LYRM9, UQCRC1, SUCLG1, COXFA4L3, SERHL2, VDAC1, ACOT7, AK3, BPHL, FAHD1, GCSH, COMT, MRS2, NDUFA9, HSCB, RPUSD4, APOOL, ISCA2, PHYH, DBT, FASTKD2, LETM2, RCC1L, MCUB, MGST3, STOML2, MTFP1, TIMM21, SLC25A15, GLYCTK, BCKDK, OXNAD1, UQCRC2, MRPS34

Column: 41594_2026_1876_MOESM21_ESM.xlsx-SD_Ext_Data_Figure_8_b-Proteins_with_changed_complexome_distribution_profiles
Genes (177): PET117, ACSS1, TRMT61B, MRPL43, NDUFA7, AK3, THEM4, LYRM2, ALKBH1, NDUFAF1, NDUFC1, FDXR, GRSF1, ACSF2, CBR4, NDUFA5, UQCRQ, MT-ND5, LYRM7, MRPS14, MTERF4, NDUFB5, HSPA9, CYC1, NDUFA1, MFF, NDUFB7, NIPSNAP3A, CISD1, GCDH, PDK2, UQCRC1, SFXN2, COQ8B, NDUFV1, SHMT2, SDHAF2, HSD17B8, UQCRH, PITRM1, MCEE, MICOS13, NDUFA13, TEFM, MRPS18B, IDH3A, UQCRC2, TRNT1, DHRS4, DNAJC30, MRPS15, BOLA3, MRPL57, MRPS30, COA3, GRPEL1, NDUFA9, PCK2, NDUFA6, MRPL47, SLIRP, NDUFS2, DTYMK, MRPS21, ACSF3, YRDC, COX14, MRPL15, BPHL, VARS2, PMPCB, MRPL38, NDUFS8, RCC1L, VDAC2, NDUFA11, NDUFA10, MRPL44, MRPL28, IDH2, MRPS11, MRPL1, MRPL27, TIMCC, NDUFB1, NDUFB9, MICOS10, ATAD3A, MT-CYB, UQCR10, TFB1M, NDUFA8, MRPL51, NDUFS7, UQCRFS1, DMAC1, COX7A2L, MIMS2, MRPS35, GCAT, MRPS23, COX6A1, NDUFB10, UQCRB, YBEY, MRPL17, NDUFS6, ACOT13, HSPD1, NDUFS1, MRPL18, AKR7A2, MRPL48, PDP1, NDUFA2, ACADS, NDUFB3, MTRES1, CCDC51, NDUFA12, NDUFV2, LRPPRC, CLYBL, DHODH, NDUFS4, MRPS16, TST, MRPS33, NDUFB6, MIMS1, GADD45GIP1, XPNPEP3, PET100, MT-ND4, TIMM44, SDHAF4, NDUFAB1, SND1, HSCB, IVD, SYNJ2BP, UQCC2, SFXN5, NDUFB11, NDUFS5, VDAC1, MGST1, UQCR11, ATAD3B, MRPL21, MRPL35, COMTD1, IDH3G, MT-ND2, TFAM, TAMM41, ACADVL, VDAC3, DBT, GSTK1, CHCHD2, SDHC, TSFM, MRPL24, SLC25A10, SUCLA2, NDUFC2, FKBP10, TRMT10C, MRPS18A, MRPL14, COQ5, SLC25A1, SLC25A6, ACACA, MRPL22, MT-ATP6
